Paper: PMC8257860
Gene lists read by software from the paper's tables and supplementary files (Rummagene). Names were converted to human gene symbols, whatever the organism studied; row order is not kept.

Column: 41420_2021_544_MOESM4_ESM.xlsx-Table_S5-Table_S4_The_potential_target_genes_of_miR-567_predicted_by_three_miRNA_databases
Caption: with their 3′UTRs via complementary base pairing. Previous studies showed that miR-567 could regulate KPNA**4**  Table S4
Genes (191): ABI2 ACTA1 ACVR2B ADAMTS9 ADH1B AKT3 AMER1 AMMECR1 APP AR ARHGAP42 ARHGEF9 ASB11 ATP7A AZIN1 BNC2 BRCC3 BRWD3 C12orf60 C1D CALHM5 CAPRIN1 CBX1 CCDC38 CCNK CDH6 CDKN1A CERCAM CFL2 CHORDC1 CHP1 CLEC2D CLN8 CREB1 CSMD1 CSRNP3 CTCF CTSE CYGB CYP4V2 DCAF8 DEK DGKH DIAPH1 DMAC2L DMD DOCK7 DUSP7 DYRK2 EDA2R EFCAB11 ELF2 ELL2 ENTHD1 ENTPD5 EOGT EPHA1 EPHA5 ETV6 FBXO28 FLVCR1 GABRG1 GATM GLP1R GLRX2 GPBP1L1 GRIN2B GXYLT2 HACE1 HHIP HMGXB4 HNRNPA0 HOXC8 IFTAP IGF1 IGFBP5 IGLON5 ITGA1 JKAMP KANSL1L KATNAL1 KCNJ3 KCNJ6 KCNK12 KCNK6 KCNQ3 KIF1B KPNA2 KPNA4 LHFPL2 LHFPL5 LPP LRIG3 LRP2BP MAPRE2 MB21D2 MBNL2 MED10 MKLN1 MMADHC MX2 MYADM MYO5A NDUFC2-KCTD14 NECAB1 NELL2 NEUROD2 NFIC NRF1 NT5C1B NT5C1B-RDH14 NUFIP2 OPCML OSBPL9 OXR1 PAPSS2 PATL1 PCDH11Y PEG10 PEX26 PGBD4 PLCB1 PLEKHA3 PLP1 POPDC1 PPP4R2 PRKAA1 PROX1 PURA PURB RAB31 RBBP9 RBM22 RGS5 RIC8B RPL28 RRAGC RSPO1 SAP18 SATB1 SDK2 SEC23IP SENP1 SESN1 SHANK3 SHH SIGMAR1 SLC25A12 SLC35E3 SMIM21 SMTN SORCS2 SPATA6 SPSB1 SSPN STARD8 STMP1 STX6 SV2B SYT9 TACR3 TAOK1 TBCK TECRL THBS1 TLR5 TMEM106B TMEM106C TMEM132B TMTC3 TRAF5 TRIM13 TSPAN2 UBE2E3 UBR3 UBXN2B UGT2B4 USP25 VEGFA WDR72 ZBTB34 ZDHHC15 ZFHX2 ZFX ZNF268 ZNF333 ZNF35 ZNF449 ZNF551 ZNF860 ZSWIM6

Column: 41420_2021_544_MOESM4_ESM.xlsx-Table_S5-Unnamed_1
Caption: with their 3′UTRs via complementary base pairing. Previous studies showed that miR-567 could regulate KPNA**4**  Table S4
Genes (386): AAK1 ABCG1 ABHD6 ABITRAM ACER3 ACLY ACVR2B ADAM10 ADAM12 ADAMTS5 AFG3L2 AGBL4 AGO3 AGTPBP1 AKAP13 ALCAM ANGPTL3 ANKHD1 ANKMY2 ANKRD12 ANKRD50 ANO3 APAF1 ARAP2 ARHGAP20 ARHGAP24 ARHGEF12 ARHGEF33 ARL14EPL ATG5 ATP1B4 ATP8B1 ATRN ATRNL1 ATXN1 ATXN3 AVL9 BBS1 BCL2L10 BNC2 BOD1L2 BRD7 BTAF1 C17orf78 CACNB4 CADM2 CAGE1 CALB1 CAMK4 CBX5 CCBE1 CCDC14 CCDC144A CCDC170 CCDC39 CCDC68 CCDC85C CCNT2 CCR6 CD3G CDK12 CDK8 CEMIP CEP162 CFAP298 CFAP97D1 CHIC1 CHML CHRM3 CIMIP6 CLCA2 CLVS2 CNNM2 COA5 COL11A1 COL15A1 COX15 CPSF2 CPSF7 CR2 CRAMP1 CSNK1G1 CSRNP3 CTDSPL CTXN2 CYP19A1 CYP46A1 DACH1 DDX53 DENND5B DESI2 DGKI DIS3 DLG2 DNMT3A DPH6 DPY19L3 DST DYRK1A EBF1 EDNRB EFR3A EIF2B4 EIF4G2 EIF4G3 EIF5A2 EMP1 ENAM ENPP1 EPCAM ERBB4 ERGIC2 ETV3 EVI5 EXOC5 EXOC6B EYS FAM153A FAM76A FANCD2 FAR1 FNDC3A FNIP1 FOXI2 FREM2 FSCB FUT9 FXR1 GMPR2 GOLT1B GPALPP1 GPATCH2L GPD1L GPM6B GPR183 HACD4 HACL1 HDIP1 HHIP HNMT HSD17B13 HYCC2 IFT56 IKZF2 INHBA INPP4A INSIG2 IRAK1BP1 ITGA5 ITGA9 KALRN KANSL1L KCNAB1 KCNH5 KCNJ16 KCNMA1 KCNV1 KIF1B KIR2DL3 KIR2DL4 KLF4 KLHL13 KLHL15 KLHL31 KRABD5 KRTAP4-8 LANCL1 LINGO2 LIX1 LRRC58 MAP3K2 MARK1 MB21D2 MBNL1 MBNL2 MCU MEI4 MEMO1 MFSD8 MLF1 MOB3B MOBP MOSPD2 MRPL35 MTHFD2L MYO9A N4BP2 NANOG NCAM2 NCKAP1 NECTIN3 NEK3 NEUROD2 NHLRC2 NKAIN2 NKTR NPAS3 NPY1R NRCAM NRIP1 NSD2 NT5DC4 NUDT21 OGT OLA1 OLR1 OPA1 OR11A1 OXR1 PALLD PAN3 PARVA PAWR PCGF2 PCGF5 PCLO PCNX1 PCNX4 PDLIM5 PDS5B PEX26 PGR PHC3 PHTF2 PIGK PIK3C2A PLA2G12A PLCE1 PLCXD3 PLEKHA2 PLEKHA3 PLXDC2 PNRC1 POLR2M POLR3G PON2 POPDC1 PPIL4 PPP1CB PPP2R5C PRKAR2B PRPF38A PRPF40A PRRG1 PSAT1 PSD2 PSEN1 PSMC6 PTPRJ PUM1 QRICH1 RAB12 RAB27A RAB6A RALGPS2 RASA1 RBM18 RBM28 RBM43 REPS1 RFX3 RIC3 RIMOC1 RIMS1 RLIG1 RND3 RNF217 RNF220 ROBO1 ROCK1 RPS20 RPS6KA3 RYK SAXO2 SCARA3 SEMA3E SESTD1 SGMS1 SIPA1L2 SKIL SLC25A16 SLC26A7 SLC30A1 SLC44A1 SLC8A1 SLIRP SMAD4 SMARCC1 SMC1B SNAP91 SNAPC3 SNTN SORD SPATA24 SRP72 SS18 SSBP2 STEAP2 STRBP SWAP70 SYNC SYNPO SYT17 TAF9B TARM1 TBL1XR1 TCERG1 TERF2IP TFEC TJP1 TMEFF2 TMEM106B TMEM184C TMEM45B TMEM52B TMEM68 TMEM70 TNFSF10 TRAPPC6B TRDN TRIM5 TRIM64B TRMT5 TSGA10 TSLIG3B TTC39B TUSC3 UBE4B UBN2 UBR3 UBR7 UFM1 URI1 USP49 VEGFA VPS13B WASF1 WDR19 WDR44 WSB1 XAF1 YME1L1 YPEL5 ZBTB26 ZBTB34 ZBTB35 ZFP36L2 ZFP69B ZGRF1 ZKSCAN5 ZMYND11 ZNF100 ZNF107 ZNF117 ZNF138 ZNF140 ZNF207 ZNF257 ZNF263 ZNF273 ZNF28 ZNF280D ZNF30 ZNF300 ZNF37A ZNF41 ZNF441 ZNF461 ZNF462 ZNF468 ZNF471 ZNF480 ZNF525 ZNF528 ZNF570 ZNF573 ZNF611 ZNF616 ZNF708 ZNF714 ZNF730 ZNF780B ZNF816 ZNF83 ZNF91 ZSWIM6

Column: 41420_2021_544_MOESM4_ESM.xlsx-Table_S5-Unnamed_2
Caption: with their 3′UTRs via complementary base pairing. Previous studies showed that miR-567 could regulate KPNA**4**  Table S4
Genes (544): A4GNT AAK1 ABCB5 ABCC4 ABCC6 ABCD2 ABCG1 ABHD16A ABHD5 ABITRAM ABO ABR ACER3 ACLY ACOT13 ACTA1 ADAM12 ADAMTS5 ADAMTSL3 ADGRL2 ADH1B ADH7 AFF4 AGO3 AJAP1 AK9 AKAIN1 AKAP5 AKAP7 AKT3 ALCAM ALDH1A1 ALG10B ALG13 AMMECR1 ANGPTL3 ANKFY1 ANKRD29 ANKRD31 ANKS1B ANKUB1 ANTXR2 AP4E1 APOOL AR ARAP2 ARFGEF2 ARHGAP24 ARHGAP28 ARHGEF33 ARID1A ARIH1 ARRDC3 ASCC1 ATF7 ATG5 ATL3 ATP11A ATP11C ATP1B1 ATRN ATRNL1 AVL9 AZIN1 B3GALNT2 B3GNT2 BBS1 BCL11A BCL2L10 BEST3 BIVM BMF BNC2 BORA BORCS7 BRIP1 BRK1 BROX BRWD3 BTAF1 BTN2A1 C1GALT1 C1QTNF3 C1orf21 C22orf39 C4orf33 CA10 CADM2 CALB1 CALCRL CAMK4 CAMTA1 CAMTA2 CAND1 CASP10 CBLN1 CCDC102B CCDC112 CCDC170 CCDC191 CCDC6 CCDC71L CCDC85C CCDC88A CCNJL CDK8 CEP162 CFAP418 CFAP97D1 CHIC1 CHST3 CHSY1 CIMIP6 CLCA2 CLDN11 CLEC19A CLEC2D CLEC4D CLIP1 CLOCK CLVS2 CNBP CNIH3 CNTN5 CNTNAP4 COG6 COL4A1 COX15 CPED1 CPSF2 CR2 CREBL2 CREBZF CRISPLD1 CRPPA CSRNP3 CTBS CTCF CTDSPL CTNND2 CTTNBP2NL CTXN2 CXCL8 CYP4F2 DACH1 DCAF16 DCANP1 DCC DCP1B DCTN5 DDX60 DENND5B DESI2 DIO2 DIS3 DLG2 DLGAP1 DNMT3A DOCK5 DPY19L3 DPYD DUSP16 DUSP7 EDA2R EDNRB EEIG2 EFCAB11 EFR3A EGR3 EIF4G3 ELL2 ELP3 ENAM ENPP1 EOGT EPB41L5 EPCAM EREG ERRFI1 ESRP1 ETFRF1 ETV3 EVI5 EXPH5 EYS FAM120C FAM3C FAM91A1 FAR1 FAT4 FCGR3A FCGR3B FERMT1 FERRY3 FGF12 FGF5 FGFRL1 FLCN FLT1 FNDC3B FOXI2 FREM2 FST FUT4 FUT9 FXR1 FXYD3 GAB1 GABRB2 GABRB3 GABRG3 GATA6 GATM GDAP2 GDPD1 GFPT2 GK GLCCI1 GLRX3 GOLT1B GPALPP1 GPATCH11 GPATCH2L GPC5 GPM6B GPR107 GPR183 GRAMD1C GRK3 GSK3B GSTA1 GSTA2 GUCY1A2 HCN1 HEMGN HIVEP3 HLA-DOA HLA-DRA HLA-F HOMER1 HOXC8 HOXC9 HSPA4L HSPE1-MOB4 HSPH1 HTR1E HTR5A HYKK IARS1 ICE2 IFT56 IGF1R IKZF2 IMPA1 INPP4A INSR INTS6 IRF2BP2 IYD JAM2 JCAD KALRN KANSL1L KCNAB1 KCNAB3 KCND2 KCNJ16 KCNJ3 KCNN3 KCNV1 KIF2A KIR2DL1 KIR2DL3 KIR2DL4 KIR2DS4 KIR3DL1 KIR3DL2 KLHL13 KLHL29 KLHL9 KLK6 KPNA4 LAMC3 LAMP3 LARP4 LARP4B LCORL LHFPL6 LIMS1 LIN28B LINGO2 LIX1 LMLN LOC102724594 LPP LRATD1 LRCH1 LRIG3 LRP12 LRRC19 LRRTM3 MAGEA3 MAGEA6 MAP9 MARK1 MB21D2 MBNL2 MCTP2 ME2 MED10 MFSD8 MIB1 MICU3 MIER1 MKLN1 MKRN2 MOB4 MPV17L MR1 MRPL35 MTF2 MTREX MTX3 MYO1D MYOCD MYSM1 NAALAD2 NCBP1 NCKAP1 NEUROD2 NKAIN3 NLRP14 NPAS3 NRXN1 NTRK2 NUDT21 NUDT4 ODAPH OLFM3 OLR1 OPA1 OPCML OR11A1 OSBPL10 OSBPL3 OST4 PANK3 PARD3B PARPBP PARVA PATL1 PBX2 PCDH17 PCNX1 PDCD6IP PDCL PDE10A PDLIM3 PFDN4 PGM3 PGPEP1 PGR PHC3 PIGK PIKFYVE PKHD1 PLAT PLCXD3 PLD5 PLEKHA2 PLS3 PMP2 PNN PNRC1 POPDC1 PPM1A PPP4R2 PPTC7 PRDM15 PRDX3 PRKAR2B PROKR2 PSAT1 PSD2 PTAFR PTBP3 PTPRT PUM1 QRICH1 R3HDM2 RAB27A RAB7A RALGPS2 RANBP17 RARB RBBP9 RBM18 RBM27 RBMS2 RCOR3 REEP1 RGS22 RHOT1 RIC3 RIMKLA RIMKLB RIMOC1 RIMS1 RND3 RNF11 RNF217 RNF220 RNLS ROCK2 RPS6KA6 RS1 RYK SAA2 SAMD12 SAMD9 SAP18 SAXO2 SCARA3 SCG3 SCN8A SENP1 SESTD1 SETD9 SFMBT1 SGMS1 SH3RF1 SH3TC2 SIGMAR1 SIPA1L2 SKIL SKP2 SLC12A1 SLC18A2 SLC25A31 SLC25A40 SLC26A7 SLC30A9 SLC66A3 SLCO3A1 SLITRK4 SLMAP SMAD4 SMAP1 SMOC2 SNAP91 SNX13 SORBS1 SPRY1 SSBP2 STEAP2 STK26 STXBP5 SUCO SVIP SWAP70 SYNC SYNE1 SYNJ2BP TAF9B TAS2R20 TBC1D4 TBCEL TBL1XR1 TCEA1 TCERG1 TCF3 TET2 TEX55 TFAM TFEC THAP2 TLR2 TM4SF1 TMED5 TMEM167A TMEM59 TMEM68 TMEM70 TMEM87B TMPO TNPO1 TOMM20 TRAK2 TRAM1 TRAPPC13 TRIM33 TRMT13 TRMT5 TSGA10 TSLIG3B TSPAN2 TUSC3 TXLNB U2AF1 UBE2N UBE2W UBE4B UBN2 UBR2 UBR3 UFM1 UGT8 UQCRC2 UROS USP25 UTS2B VEGFA VPS13B VPS13C VWC2 WASF1 WDR64 WWP1 YPEL5 ZBTB20 ZBTB8A ZC2HC1A ZC3H12C ZDHHC3 ZFX ZMAT3 ZNF140 ZNF225 ZNF24 ZNF25 ZNF250 ZNF268 ZNF28 ZNF280D ZNF354C ZNF41 ZNF441 ZNF468 ZNF471 ZNF594 ZNF704 ZNF75A ZNF880 ZSWIM6
